Paper: PMC12360518
Source: Rummagene, which extracts columns of genes from supplementary tables. Genes are given as human symbols even where the study used another organism, and not in the table's order.

Column: pgph.0004249.s001.pdf-30-C1
Genes (7): C9, C7, C2, C6, C5, C3, C4A
